Paper: PMC6120628
Gene lists read by software from the paper's tables and supplementary files (Rummagene). Names were converted to human gene symbols, whatever the organism studied; row order is not kept.

Column: supp_gr.237362.118_Supplemental_Table_S1.xlsx-both-Table_S1_Proteins_identified_by_pulldown_using_hybrids_or_dsDNA
Caption: Supplemental Material
Genes (776): HMGB2, TOP1, LYAR, SMARCA4, MYL12A, DECR1, UPF3B, PRKDC, YTHDF3, YWHAZ, HSP90AA1, PPP1CC, NCAPD2, MOV10, SKIC3, SF3B3, MAPRE1, THOC2, RPL13A, RPL30, SRRM2, PRDX5, DDX17, EIF2AK2, VDAC2, HELLS, CCT3, HNRNPU, SNRPD2, EXOSC3, WDR36, ATP2A2, ANXA2, FKBP3, AGO2, PSMD3, RPL13, NFKB1, IGF2BP3, WASF2, SF3A3, IDH2, LCP1, RPL5, EXOSC10, DNAJA1, MKI67, AGPS, PRKRA, NOP58, SERBP1, TPI1, CFL1, LBR, XRN1, RPA2, EPS8, NUP210, SNW1, NAT10, RPS2, WDR6, PRPF8, RPN1, GEMIN5, SRP68, PSIP1, RPL26, FERMT3, ARHGAP4, FUS, TCOF1, LRRC47, YARS1, FARSA, CDC5L, AGK, CAPZA1, TNRC6B, PCF11, NDUFS2, RPSA, EEF2, RPL11, CTPS1, BUB3, HNRNPL, EHD4, HADHA, ASCC3, NUCLEOLIN, FARSB, SEPTIN9, AFDN, PWP1, DOCK8, U2AF2, RNASEH2C, XRCC6, MX1, SMCHD1, GIGYF2, PDS5A, EXOSC2, ZC3H15, PLEC, CLINT1, EIF3A, TSR1, EIF4A1, RAB7A, DDB2, MARCKS, PHB2, EIF2S3, AHNAK, MPG, RAC2, LTV1, SSB, ARPC2, ARHGEF1, ABCE1, LSM14A, LARP1, PNO1, NARS1, HNRNPA2B1, CHAF1B, NCAPH, ACTB, VDAC1, PRPF3, RCC2, SLC25A11, KIF22, WDR3, SARNP, MCM3, STK10, SFXN1, HLA-A, DHX38, RIGI, HNRNPAB, HSD17B12, HDAC1, SMC6, HBS1L, EIF3B, DDX3X, GTF2B, LDHA, HSPH1, HLA-DQB1, APEX1, PRRC2A, EIF3L, TBC1D10B, DOCK10, CSNK2A1, RPL12, PUM1, DARS1, PRRC2C, RPS4X, GCN1, DNAJA3, SAFB, U2SURP, TRIM26, ENO1, NPM3, RACK1, POP1, POLR1F, CCNT1, TFAM, PLEKHO1, DDX6, RPS16, AP3D1, ARHGEF2, PRMT1, SRPK1, SRSF7, ANKHD1, EIF4A3, ACAP1, ZNF598, METAP2, PARP14, OTUD6B, RPL17, FLNA, PTPN6, DAZAP1, NUDC, HSPA14, DHX9, RECQL, JUP, RRBP1, AIMP2, CSNK1A1, HSPB1, TLN1, KIF5B, HDAC8, WRN, UQCRC2, RALY, SLC25A13, NDUFS1, TUBG1, NUFIP2, USP7, PEG10, PABPC1, ABCF1, ACIN1, MS4A1, PNPT1, TAOK3, EXOSC6, SYNCRIP, TRAP1, SUPT16H, PPA1, NUP214, RPS5, GOLGA2, RPL38, EIF5B, AP2A1, CRYZ, PUF60, KPNA2, DDB1, EIF4G1, DDOST, SLC25A5, DSP, DRG1, CORO1C, NUP54, ATP5MG, TIAL1, CLTC, HNRNPK, RPS13, SKIC2, YTHDF2, EEF1A1, NAP1L1, TUBB4B, FRG1, ACAT1, IGF2BP1, TFRC, EMC1, KHDRBS1, TBL3, CHD4, HSD17B4, MRPL12, POLDIP3, HMGB1, TUFM, FSCN1, YBX3, CACYBP, KTN1, RPS27A, CS, PCBP1, PYCR1, NCF2, RBM5, IMPDH2, CPSF7, SET, DOCK2, BTK, EIF4G2, INPP5D, P4HB, WARS1, MBNL1, PNKP, EIF2S1, KIFC1, MSH6, SRP14, RPL23A, EHD1, MAP1S, RBM14, PSMD2, CAP1, HDLBP, HSP90AB1, UPF1, NIFK, PSMD6, RBM3, NAP1L4, NCOA5, PDIA5, EIF2D, MTHFD1L, NOP56, HLA-DRB1, AIMP1, G3BP2, RTCB, ATP5PD, CKAP5, OAS3, CCT8, FASN, DDX46, GTF2I, PNN, EEF1B2, RPS10, RBBP6, RPL9, NKRF, HUWE1, DIP2B, ALDOA, NUP153, HSPD1, ACADVL, DDX21, RPS14, MATR3, MCM2, MTHFD1, STRAP, ANKRD17, CMAS, CCT2, SQSTM1, GAPDH, IFI16, ARHGAP17, PSPC1, RPS25, NMT1, SF3A1, CAND1, TREX1, MAP4K1, MYO1E, SMC1A, POLR1G, PRPF19, APOBEC3C, UBAP2L, STAU1, SF3B1, RPS12, ANXA6, PFKL, PDS5B, BUD31, PA2G4, FIP1L1, YWHAQ, YTHDC2, HSPA5, MYO6, USP10, RBM26, IK, CSE1L, RPLP0, TRIP4, RPS17, VAPA, YBX1, STOML2, MCM7, RPS9, RBM4, UFL1, NUP133, RPL7A, LMNB2, ZC3H11A, PAICS, NAA25, SCYL1, KARS1, EML4, CSDE1, RPS11, AARS1, ALDH18A1, RAD50, PPIA, COPB1, TCERG1, CCT4, EXOSC9, HSPA1A, RPRD2, HNRNPA1, RNF213, CIRBP, TSLIG3A, PIP4K2A, EEFSEC, EIF2S2, NFKB2, FLII, DIAPH1, RBMX, NONO, RPL23, EFTUD2, RPS6, TFG, POLB, RPA1, ATP5F1B, PPP1R10, ME2, MSH2, LONP1, EIF3F, KPNA3, HEATR1, RPL7, RFTN1, HNRNPM, RPS19, LSP1, EIF2A, VRK1, CAPRIN1, RBM39, MYO1C, DDX18, RFC4, HNRNPUL1, RUVBL1, TNIK, PRPF6, SRSF10, EMG1, ATP1A1, FXR1, AHCY, COPB2, STT3B, HNRNPUL2, PFKP, SFPQ, LRRC59, COPA, CCT7, LIG3, RFC1, MTREX, H4C8, DAP3, NUP155, MSN, DSG1, POLR2B, HNRNPA3, ILF2, RARS1, ATP5PO, IPO5, PRMT5, SAMD9, PKM, CLUH, MACF1, DNAJC13, WAS, FBL, SNRPD1, RNASEH2A, EZR, MYH9, MTDH, PHB1, ATAD3A, HNRNPA0, VASP, GTF2F1, LMNA, CPSF1, SPTBN1, RAVER1, PDIA3, HSPA8, FNBP1, ZFR, NOSIP, PPP2R1A, SMNDC1, SMARCAL1, MAP4, EIF3C, CYFIP2, DENND3, KPRP, SH3KBP1, TSLIG3B, PGK1, CARM1, SMARCA5, RNASEH1, NUDT21, NOL6, KHSRP, ABCF2, TXLNA, GTPBP4, EEF1G, RB1, BCLAF1, XRN2, STIP1, LRRFIP1, AIFM1, RPL6, PDCD11, THRAP3, NUP98, DKC1, NUP205, PARP1, RAN, PCBP2, C1QBP, CAD, SUPT5H, RAB11A, AP3B1, POLD1, RPL15, STAT1, PTPN1, DHX30, CCAR1, VDAC3, HARS1, DHX36, SLC25A6, ALYREF, SRBD1, ARF4, DNAJC8, CHERP, DYNC1H1, RPL4, HNRNPF, MORF4L1, RFC3, SCYL2, HNRNPH1, SART3, FMNL1, DDX49, ATP5F1A, TOP2B, ESYT1, POM121C, ACLY, MYO5A, ELAVL1, RFC5, POLR1A, DHX16, CLASP1, HNRNPD, CAPZB, NUP93, POLR2A, UBA1, TRIM25, RUVBL2, TAP1, PYM1, U2AF1, FLG2, MSH3, HADHB, TUBA1B, RPN2, TRAF1, TMPO, UHRF1, PTBP3, CCT5, RPS24, MYBBP1A, AQR, NDUFS3, ACO2, CDKN2AIP, VARS1, EIF5A, DHX29, AP2B1, EXOSC4, RPS15, PGAM5, ACTR3, SART1, MYO1G, DHX37, RPL27, PRPF31, HRNR, DNMT1, SRPRB, ATP5F1C, PABPC4, LETM1, SMU1, CCT6A, SNRNP200, TRMT2A, SEPTIN7, SLIRP, API5, NPM1, PRPF4, SEPTIN1, DHX15, RPS3A, SSBP1, RBM27, LARP4B, NOP2, KIF2A, FEN1, RNASEH2B, ZC3HAV1, RPL3, HYOU1, ATIC, DNAJA2, RPS3, MCM5, EMD, DDX1, YLPM1, CUL3, SPTAN1, PSMC1, DDX23, MNDA, EEF1D, GNAI2, SRSF1, DDX41, TMEM214, RTRAF, LRPPRC, HSPA9, CORO1A, EIF3D, SEPTIN6, IMMT, TUBB, RPL10A, NSUN5, GART, FN1, PIP5K1A, PDIA6, ACP1, SERPINB9, NDUFA9, RPS7, CUL4A, GNL3, PLD1, UBTF, SNRNP70, SON, DIS3, RBM25, PPIB, PLCG2, PFN1, DIMT1, RBM15, KPNB1, RPS8, UBAP2, IARS1, DIS3L, PHGDH, SND1, HNRNPDL, TRIM28, ATXN2L, TCP1, SSRP1, XRCC5, NCAPG, ARID1A, NCKAP1L, SF1, NCF1, RAE1, SMARCC1, FAM120A, RASAL3, PLRG1, DLST, RANBP2, MRPS7, LMNB1, EWSR1, CCDC47, ARCN1, CLIP2, GFPT1, MCM6, NUP58, SRPRA, RPLP2, ILF3, RBBP4, MCM4, DDX5, DNAJC2, SLC25A3, AHSA1, EIF2B4, ETF1, CANX, LARS1, CSNK2A2, NUP160, IRF4, RPL24, EPRS1, FUBP1, PWP2, CDC73, RPS18, PRPF40A, SMAP2, USP39, PRDX1, XPO1, SMC4, TARS1, UTP14A, NOC4L, SMC3, MYO9B, NSUN2, TPR, IPO9, THYN1, ZNF207, H1-5, TAF15, HCFC1, CCAR2, SLC25A12, HNRNPC, PTBP1

Column: supp_gr.237362.118_Supplemental_Table_S3.xlsx-Sheet1-Table_S3_Proteins_attracted_to_RNA_DNA_hybrids
Caption: Supplemental Material
Genes (356): NOL6, EXOSC2, PABPC4, SFXN1, CDC73, TRIM25, ABCF1, POLDIP3, NOP2, CS, EIF3L, MCM3, NUP210, SUPT5H, PSMD3, TRIP4, RNASEH2C, MYBBP1A, RPL9, USP10, EFTUD2, RBM4, FUS, TRAF1, RPL10A, MTHFD1L, CCT2, CHERP, AP2A1, RPL3, ASCC3, POLR2A, AQR, PDCD11, RPS14, RACK1, NOC4L, RPS4X, EIF4G2, LSP1, U2AF1, EIF3D, PABPC1, RBM10, NIFK, PRMT1, SLC25A12, POLD1, TSLIG3A, PYCR1, MBNL1, FLII, RPS15, AP2B1, RPS6, FARSA, LBR, PHGDH, MYO1G, GART, PRPF8, ILF2, DHX30, UBA1, CSNK2A2, IGF2BP1, RIGI, FUBP1, DHX15, RPL4, OAS3, HSP90AB1, IPO9, PPP1CC, ACLY, SMARCA4, HNRNPM, PFKP, UBAP2L, WDR6, PIP5K1A, POLR1A, CCT5, TCP1, ATP2A2, MATR3, TCOF1, DHX9, DIS3L, DNAJA2, RPL24, ESYT1, SLC25A6, PWP2, RPS3A, DAP3, MS4A1, EIF3B, CSDE1, RPS17, PLRG1, MTDH, NUP153, MYH9, HEATR1, MKI67, RANBP2, DIMT1, PLD1, HUWE1, RPS10, POLR1F, ANKRD17, HSP90AA1, RBBP6, KPNA2, RPS2, KIF5B, CCNT1, G3BP1, RPS19, DHX36, WDR3, DHX38, RPL13, TSLIG3B, DDX18, PRKRA, KHDRBS1, PIP4K2A, FAM120A, DHX29, PRRC2A, COPA, SNRPD2, ZNF598, PSMD2, NOP58, TBL3, STAU1, HNRNPUL1, NSUN5, CSNK1A1, DECR1, ACP1, EXOSC3, SMAP2, RPS25, LRPPRC, PTBP3, DDX49, RBM15, ZC3HAV1, SNRNP70, RPL13A, GFPT1, PNO1, NUFIP2, RNF213, POLR2B, MYO6, SRP14, RPS12, TNRC6B, SRP68, LARS1, EIF2AK2, STRAP, EXOSC4, SON, ABCE1, PSPC1, HNRNPH1, TNIK, MCM5, DAZAP1, RPL17, POM121C, PA2G4, NAT10, PRPF31, EIF2A, NUP160, RPS9, IGF2BP3, NUP98, PEG10, TRMT2A, NUP133, RBM5, EIF3A, YTHDC2, HADHB, HNRNPA0, NAP1L4, NUP214, DDX6, LRRFIP1, YTHDF2, RPL23A, PRDX5, ZC3H15, RPRD2, SLIRP, NUP205, MTREX, CCT7, SKIC3, RPS7, CHD4, ANKHD1, LARP4B, NPM3, CRYZ, U2AF2, AHCY, PWP1, ZC3H11A, CSNK2A1, EIF4G1, XRN2, MYO1E, RTCB, YBX1, DNAJA3, TFG, SUPT16H, DKC1, ATXN2L, HSPH1, RPS3, MYL12A, CLINT1, DHX37, EMG1, PFKL, ZFR, CDC5L, AGPS, MX1, EEF2, PLCG2, UPF1, GAPDH, BCLAF1, CCT3, DDX5, ATP5MG, NUCLEOLIN, SF1, HSD17B4, EIF4A1, TAF15, AGO2, RASAL3, DDX3X, METAP2, PLEC, MTHFD1, UPF3B, PYM1, WARS1, RPL7, ATAD3A, EIF3C, RNASEH2B, HDLBP, FXR1, DIS3, SNW1, FRG1, COPB2, CARM1, COPB1, RPS24, ARHGEF2, CTPS1, UTP14A, RBM14, CCT4, MYO9B, SCYL2, SMC1A, PRPF3, NPM1, YTHDF3, SMC6, RPL5, DDX23, CCT8, RPS11, RPS5, RPL12, SRSF1, SNRPD1, TSR1, AIMP2, EXOSC9, EWSR1, CPSF7, WDR36, MCM6, LYAR, CLTC, SND1, PRKDC, GCN1, RNASEH1, MYO5A, RTRAF, PRPF4, EXOSC6, GNL3, HSD17B12, MRPS7, SRPK1, FASN, RBM27, EXOSC10, NKRF, LARP1, SART3, SAMD9, POP1, HSPA14, NUP155, NONO, RPL26, FBL, CCAR2, DDX17, HYOU1, ALDH18A1, SKIC2, PUM1, SNRNP200, G3BP2, RPL7A, GOLGA2, PRMT5, DDX1, CAPRIN1, ATP5F1C, SF3A1, RAB7A, RAVER1, PNPT1, PTBP1, ILF3, XRN1, CAD, HNRNPF, ALYREF, ACAT1, SFPQ, MOV10

Column: supp_gr.237362.118_Supplemental_Table_S2.xlsx-Sheet1-Table_S2_Proteins_that_are_repelled_by_RNA_DNA_hybrids
Caption: Supplemental Material
Genes (81): PKM, PDS5A, LRRC47, EMD, LIG3, RB1, STK10, TMPO, PGK1, SAFB, DNMT1, TAOK3, CUL3, RFC1, PSIP1, XRCC6, RPN2, WRN, CACYBP, LMNB1, SH3KBP1, UHRF1, EML4, TARS1, YARS1, KTN1, NFKB1, MSH3, POLB, TOP1, LMNA, TFAM, PFN1, MSH2, TUBG1, SARNP, THOC2, DDB1, RECQL, THYN1, CKAP5, CAPZA1, EEF1A1, DDOST, PNKP, CLASP1, KIF22, STT3B, RPN1, HNRNPC, PLEKHO1, PPP1R10, EEF1B2, DDB2, HMGB2, PARP1, WASF2, LCP1, IMPDH2, APEX1, FEN1, EEF1D, TRA2B, RBBP4, CUL4A, HMGB1, LSM14A, LMNB2, VRK1, MNDA, XRCC5, GTF2F1, ARID1A, DARS1, RCC2, IFI16, MAP1S, EEF1G, RFTN1, SERBP1, HARS1
